Paper: PMC12072246
Source: Rummagene, which extracts columns of genes from supplementary tables. Genes are given as human symbols even where the study used another organism, and not in the table's order.

Column: TJP-603-2551.nxml-Table_5-Unnamed_0
Genes (8): IL15, CXCL8, FSTL1, LIF, FGF21, GDF11, IL10, IL6
